Paper: PMC3009669
Gene lists read by software from the paper's tables and supplementary files (Rummagene). Names were converted to human gene symbols, whatever the organism studied; row order is not kept.

Column: pgen.1001254.s010.xls-Table_S3-Unnamed_2
Caption: Most of the genes identified in our present study have mammalian homologs (**Table S5**)  Manmalian homolog.(0.03 MB XLS)  Click here for additional data file
Genes (69): MGAT2, COG3, EIF4G2, FARSA, UXS1, SDHA, PHF20, MORN4, ATP5F1C, CKAP5, MDN1, CHMP6, NDUFS1, NAGA, NDUFA8, UBR4, ENO1, ALG2, CHMP2A, SLC52A3, WARS1, MIX23, INO80E, RABGGTB, WDR26, PSMB7, PSMA1, PABPN1, NDUFS8, INTS1, G3BP1, PSMB3, FUT8, NDUFS2, HSPA9, RPRD1B, WDR17, PSMB4, MGAT1, PSMA2, RANBP2, GMPPB, XYLB, KMT2A, CREB5, SSBP3, ZFR2, TUBB4B, HARS1, GMDS, OGDH, MED15, RPL5, RBM26, HUWE1, COX5A, RPL14, SSH3, RACK1, ANKRD29, EMC2, WNK1, WASHC3, DPM1, EPC1, UCKL1, PABPC1, CRAMP1, ALG1

Column: pgen.1001254.s010.xls-Table_S3-Unnamed_3
Caption: Most of the genes identified in our present study have mammalian homologs (**Table S5**)  Manmalian homolog.(0.03 MB XLS)  Click here for additional data file
Genes (72): KDM5A, RACK1, DPM1, XYLB, G3BP1, ALG2, PSMA1, HUWE1, RBM26, CRAMP1, RANBP2, ALG1, PHF20, CHMP6, UCKL1, PSMA2, WDR26, GMPPB, MGAT2, ATP5F1C, CREB5, GMDS, ENO1, MGAT1, ANKRD29, MORN4, CKAP5, SLC52A3, MIX23, RABGGTB, INTS1, NAGA, FARSA, NDUFS1, NDUFS2, MDN1, RPRD1B, SSBP3, EIF4G2, WASHC3, WARS1, HSPA9, IK, UBR4, EMC2, PSMB7, CHMP2A, HARS1, SDHA, COG3, PABPC1, PSMB4, PIK3R4, TUBB4B, EPC1, OGDH, ZFR2, SSH3, NDUFS8, RPL14, KMT2A, WNK1, RPL5, INO80E, FUT8, MED15, PABPN1, WDR17, COX5A, NDUFA8, SLC41A2, UXS1
